Paper: PMC12610884
Source: Rummagene, which extracts columns of genes from supplementary tables. Genes are given as human symbols even where the study used another organism, and not in the table's order.

Column: cells-14-01735.nxml-Table_1-Symbol
Genes (7): ARHGAP40, ECE2, KPNA2, KRT15, NPTX2, UGT1A9, UPK3BL1

Column: cells-14-01735.nxml-Table_2-Symbol
Genes (10): CD6, CLEC3B, EDN2, KRT5, MUC16, PLCXD1, PRSS27, RTP3, TPSAB1, UPK3BL1

Column: cells-14-01735.nxml-Table_3-Symbol
Genes (8): GZMB, IRX5, NPTX2, PRF1, RGS9, TBX1, TPSAB1, XRRA1

Column: cells-14-01735.nxml-Table_4-Target_Symbol
Genes (9): AKT1, EGFR, ESR1, IL6, KIT, MTOR, PIK3CA, PTGS2, TP53
